Paper: PMC11239876
Source: Rummagene, which extracts columns of genes from supplementary tables. Genes are given as human symbols even where the study used another organism, and not in the table's order.

Column: 41467_2024_49944_MOESM5_ESM.xlsx-Supplementary_Data_1-Supplementary_Data_1_Gene_Targets_Included_from_Three_Precision_Oncology_Trials
Genes (32): ALK, ARAF, ATM, BRAF, BRCA1, BRCA2, CCND1, CCND2, CCND3, CDK4, CDK6, FGFR1, FGFR2, FGFR3, FGFR4, GNA11, GNAQ, HRAS, IDH1, KRAS, MAP2K1, NF1, NRAS, NTRK1, NTRK2, NTRK3, RAD51C, RAD51D, RET, ROS1, TSC1, TSC2

Column: 41467_2024_49944_MOESM5_ESM.xlsx-Supplementary_Data_1-Unnamed_1
Genes (35): AKT1, ALK, BRAF, BRCA1, BRCA2, CCND1, CCND2, CCND3, CDK4, CDK6, DDR2, EGFR, ERBB2, FGFR1, FGFR2, FGFR3, FGFR4, GNA11, GNAQ, HRAS, KIT, KRAS, MET, MTOR, NF1, NF2, NRAS, PIK3CA, PIK3R1, PTCH1, PTEN, ROS1, SMO, TSC1, TSC2

Column: 41467_2024_49944_MOESM5_ESM.xlsx-Supplementary_Data_1-Unnamed_2
Genes (69): AKT1, ALK, ATM, BCR, BRAF, BRCA1, BRCA2, CCND1, CDK4, CDK6, CDKN2A, CSF1R, EGFR, EPCAM, EPHA2, EXO1, FGFR1, FGFR2, FGFR3, FLT1, FLT4, FYN, KIT, KRAS, LCK, LYN, MET, MLH1, MLH3, MSH2, MSH3, MSH6, MST1R, NRAS, NTRK1, NTRK2, NTRK3, PCNA, PDGFRA, PDGFRB, PMS1, PMS2, POLD1, POLD2, POLD3, POLD4, POLE, POLQ, PRKDC, PTCH1, RAD51C, RAD51D, RET, RFC1, RFC2, RFC3, RFC4, RFC5, ROS1, RPA1, RPA2, RPA3, RPA4, SRC, SSBP1, TSC1, TSC2, VHL, YES1

Column: 41467_2024_49944_MOESM7_ESM.xlsx-Supplementary_Data_3-Supplementary_Data_3_Summary_of_Genes_Covered_by_Three_Versions_of_OncoPanel
Genes (504): ABCB11, ABL1, ABRAXAS1, ACVR1, AKT1, AKT2, AKT3, ALK, ALOX12B, APC, AR, ARAF, ARHGAP35, ARHGEF12, ARID1A, ARID1B, ARID2, ASXL1, ATM, ATR, ATRX, AURKA, AURKB, AXIN2, AXL, B2M, BABAM1, BABAM2, BAP1, BARD1, BCL11B, BCL2, BCL2L1, BCL2L12, BCL6, BCOR, BCORL1, BIRC3, BLM, BMPR1A, BRAF, BRCA1, BRCA2, BRCC3, BRD3, BRD4, BRIP1, BUB1B, CADM2, CALR, CARD11, CASP8, CBFA2T3, CBFB, CBL, CBLB, CCND1, CCND2, CCND3, CCNE1, CD274, CD58, CD79B, CDC73, CDH1, CDH4, CDK1, CDK12, CDK2, CDK4, CDK5, CDK6, CDK8, CDK9, CDKN1A, CDKN1B, CDKN1C, CDKN2A, CDKN2B, CDKN2C, CEBPA, CHEK1, CHEK2, CIC, CIITA, COL7A1, COP1, CREBBP, CRKL, CRLF2, CRTC1, CRTC2, CRTC3, CSF1R, CSF3R, CTCF, CTLA4, CTNNA1, CTNNB1, CUX1, CXCR4, CYLD, DAXX, DCLRE1C, DDB1, DDB2, DDR2, DEPDC5, DICER1, DIS3, DIS3L2, DKC1, DMC1, DMD, DNMT3A, DOCK8, EED, EGFR, EGLN1, ELANE, ELOC, EME1, ENG, EP300, EPCAM, EPHA3, EPHA5, EPHA7, ERBB2, ERBB3, ERBB4, ERCC1, ERCC2, ERCC3, ERCC4, ERCC5, ERCC6, ERG, ESR1, ETV1, ETV4, ETV5, ETV6, EWSR1, EXO1, EXT1, EXT2, EZH2, FAH, FAN1, FANCA, FANCB, FANCC, FANCD2, FANCE, FANCF, FANCG, FANCI, FANCL, FANCM, FAS, FAT1, FBXW7, FGFR1, FGFR2, FGFR3, FGFR4, FH, FIP1L1, FKBP9, FLCN, FLT1, FLT3, FLT4, FOXA1, FOXL2, FOXO1, FUS, GALNT12, GATA2, GATA3, GATA4, GATA6, GBA1, GEN1, GLI1, GLI2, GLI3, GNA11, GNAQ, GNAS, GPC3, GREM1, GSTM5, H3-3A, H3-3B, H3C2, H3C3, HABP2, HELQ, HFE, HMBS, HNF1A, HOXB13, HRAS, ID3, ID4, IDH1, IDH2, IGF1R, IGF2, IGH, IGK, IGL, IKZF1, IKZF3, IL7R, INSIG1, ITK, JAK1, JAK2, JAK3, JAZF1, KAT6A, KAT6B, KCNIP1, KCNQ1, KDM5A, KDM5C, KDM6A, KDM6B, KDR, KEAP1, KIF1B, KIT, KLF2, KLF4, KLLN, KRAS, LIG4, LMO1, LMO2, LMO3, MAF, MAFB, MAP2K1, MAP2K2, MAP2K4, MAP3K1, MAPK1, MAX, MBD4, MCL1, MCM8, MDM2, MDM4, MECOM, MED12, MEF2B, MEN1, MET, MGA, MITF, MLH1, MLH3, MPL, MRE11, MSH2, MSH6, MTA1, MTAP, MTOR, MUS81, MUTYH, MYB, MYBL1, MYC, MYCN, MYD88, NAB2, NBN, NCOA2, NECTIN4, NEGR1, NEIL1, NEIL2, NEIL3, NF1, NF2, NFE2L2, NFKBIA, NFKBIE, NFKBIZ, NKX2-1, NKX3-1, NOTCH1, NOTCH2, NOTCH3, NPM1, NPRL2, NPRL3, NR0B1, NR4A3, NRAS, NRG1, NSD1, NSD2, NSD3, NT5C2, NTHL1, NTRK1, NTRK2, NTRK3, NUP214, NUTM1, OGG1, PALB2, PAX5, PAXIP1, PBRM1, PDCD1LG2, PDGFB, PDGFRA, PDGFRB, PHF1, PHF6, PHOX2B, PIK3C2B, PIK3CA, PIK3R1, PIM1, PML, PMS1, PMS2, PNKP, PNRC1, POLB, POLD1, POLE, POLH, POLQ, POT1, PPARG, PPM1D, PPP2R1A, PRAME, PRDM1, PRF1, PRKAR1A, PRKCI, PRKCZ, PRKDC, PRKN, PRPF40B, PRPF8, PRSS1, PSMD13, PTCH1, PTEN, PTK2, PTK2B, PTPN11, PTPN14, PTPRD, QKI, RAC1, RACK1, RAD21, RAD50, RAD51, RAD51C, RAD51D, RAD52, RAD54B, RAF1, RARA, RASA1, RB1, RBBP8, RBL2, RBM10, RECQL4, REL, RELA, RET, RHBDF2, RHEB, RHOA, RHOH, RHOT1, RHPN2, RICTOR, RIF1, RINT1, RIT1, RNF43, RNF8, ROS1, RPA1, RPL26, RPTOR, RSPO2, RSPO3, RUNX1, RUNX1T1, SBDS, SDHA, SDHAF2, SDHB, SDHC, SDHD, SERPINA1, SETBP1, SETD2, SF1, SF3B1, SH2B3, SH2D1A, SLC25A13, SLC34A2, SLITRK6, SLX1A, SLX1B, SLX4, SMAD2, SMAD4, SMARCA4, SMARCB1, SMARCE1, SMC1A, SMC3, SMO, SOCS1, SOS1, SOX2, SOX9, SPOP, SQSTM1, SRC, SRSF2, SRY, SS18, STAG1, STAG2, STAT3, STAT6, STK11, SUFU, SUZ12, SYK, TAL1, TAL2, TCF3, TCF7L1, TCF7L2, TDG, TENT5C, TERT, TET1, TET2, TFE3, TLR4, TLX3, TMEM127, TMPRSS2, TNFAIP3, TOPBP1, TP53, TP53BP1, TRA, TRAF3, TRAF7, TRB, TRG, TRIM37, TSC1, TSC2, TSHR, U2AF1, UBE2T, UIMC1, UROD, USP28, USP8, VEGFA, VHL, WAS, WRN, WT1, WWTR1, XPA, XPC, XPO1, XRCC1, XRCC2, XRCC3, XRCC4, XRCC5, XRCC6, YAP1, ZNF217, ZNF708, ZNRF3, ZRSR2
